Paper: PMC5137168 (part 1 of 3)
Gene lists read by software from the paper's tables and supplementary files (Rummagene). Names were converted to human gene symbols, whatever the organism studied; row order is not kept.

Column: srep38411-s2.xls-cluster1-gene_ID
Caption: Supplementary Table S1
Genes (27): AKR7L, ANKRD30BL, BCAT1, CD177, CD248, CYP2F1, DEFA3, DOCK4, ELANE, EPGN, MPO, NOTCH3, OLFM4, PDE7B, PRTN3, PTPRK, PXT1, ROBO1, SDS, SIAH3, SLAMF8, ST3GAL6, TMIGD3, ZNF415, ZNF667, ZNF790, ZNF878

Column: srep38411-s2.xls-cluster1-Associated_Gene_Name
Caption: Supplementary Table S1
Genes (28): ADORA3, AKR7L, ANKRD30BL, BCAT1, CD177, CD248, CYP2F1, DEFA3, DOCK4, ELANE, EPGN, MPO, NOTCH3, OLFM4, PDE7B, PRTN3, PTPRK, PXT1, ROBO1, SDS, SIAH3, SLAMF8, ST3GAL6, ZNF229, ZNF415, ZNF667, ZNF790, ZNF878

Column: srep38411-s2.xls-cluster2-gene_ID
Caption: Supplementary Table S1
Genes (65): AGPAT5, AHRR, ALKBH4, BCL11A, BCL7A, CRTAM, CTSL, DBH, DEFA1, DNAH11, DPPA4, DUS2, EFNA1, ERVH48-1, FAM184B, FAM20C, GPC2, GPRASP2, GRB10, HYKK, IGF2BP3, IL1R1, JAG2, KANSL1L, LIG4, LRP5, LRRN3, MTHFD1L, MTSS2, NEDD4L, NLRP6, NOG, NPAS2, NREP, NRP2, NTSR1, PAPSS2, PCBP3, PCTP, POLG2, PTK7, RALGPS2, RHOBTB3, RNF122, SCRN1, SLC18A2, SPTBN5, ST6GALNAC1, TBXA2R, TCAP, TIPE2, TNNT3, TTC24, TTC28, ZBED3, ZIK1, ZNF174, ZNF253, ZNF462, ZNF543, ZNF577, ZNF606, ZNF629, ZNF711, ZSCAN12

Column: srep38411-s2.xls-cluster2-Associated_Gene_Name
Caption: Supplementary Table S1
Genes (68): AGPAT5, AHRR, ALKBH4, BCL11A, BCL7A, CCDC39, CRTAM, CTSL, DBH, DDR1, DEFA1, DNAH11, DPPA4, DUS2, EFNA1, ERVH48-1, FAM184B, FAM20C, GPC2, GPRASP2, GRB10, HYKK, IGF2BP3, IL1R1, JAG2, KANSL1L, LIG4, LRP5, LRRN3, MTHFD1L, MTSS2, NEDD4L, NLRP6, NOG, NPAS2, NREP, NRP2, NTSR1, PAPSS2, PCBP3, PCTP, POLG2, PTK7, RALGPS2, RHOBTB3, RNF122, SCRN1, SLC18A2, SPTBN5, ST6GALNAC1, TBXA2R, TCAP, TIPE2, TNNT3, TTC24, TTC28, ZBED3, ZIK1, ZNF174, ZNF253, ZNF462, ZNF543, ZNF577, ZNF595, ZNF606, ZNF629, ZNF711, ZSCAN12

Column: srep38411-s2.xls-cluster3-gene_ID
Caption: Supplementary Table S1
Genes (94): ABTB3, ACTN1, AGO1, ANKZF1, ANP32A, APBA2, APPL2, AQP3, ARHGEF7, ATG2B, ATOSA, AUTS2, BACH2, BIVM-ERCC5, CAMK1D, CBLB, CEMIP2, CNDP2, CRLF3, CSGALNACT1, CSNK2A1, DCHS1, DDB1, DEAF1, DPP8, DYNLT1, EI24, ERCC5, ERGIC1, FAM32A, FANCA, FLNB, GRK5, HIPK2, IFNGR2, IGF1R, IL17RA, ITGA6, ITM2C, LFNG, LIMD1, MAEA, MAPK14, MBTD1, MCFD2, MCM7, MGAT4B, N4BP2, NAA16, NT5C2, PCMTD2, PDK1, PLEKHO1, PPWD1, PRKAR1A, PRMT2, PTAR1, PYGB, RAI1, RBBP4, RBM26, RCC2, RCOR3, RETREG1, RFX7, RGS10, RIC1, RNF24, RTL10, SEMA4C, SFMBT2, SIPA1L1, SLC35E1, SLC8B1, SMC4, SMPD1, STMN1, TACC3, TBL1X, TCP11L2, TFDP2, TRIM8, TXK, USP11, USP24, USP8, VIPR1, VPS39, ZBED1, ZFP90, ZMYM4, ZNF160, ZNF496, ZNF740

Column: srep38411-s2.xls-cluster3-Associated_Gene_Name
Caption: Supplementary Table S1
Genes (96): ABTB3, ACTN1, ADAMTS10, AGO1, ANKZF1, ANP32A, APBA2, APPL2, AQP3, ARHGEF7, ATG2B, ATOSA, AUTS2, BACH2, BIVM-ERCC5, CAMK1D, CBLB, CEMIP2, CNDP2, CRLF3, CSGALNACT1, CSNK2A1, DCHS1, DDB1, DEAF1, DPP8, DYNLT1, EI24, ERCC5, ERGIC1, FAM32A, FANCA, FLNB, GRK5, HIPK2, IFNGR2, IGF1R, IL17RA, ITGA6, ITM2C, LFNG, LIMD1, MAEA, MAPK14, MBTD1, MCFD2, MCM7, MGAT4B, N4BP2, NAA16, NT5C2, PCMTD2, PDE3B, PDK1, PLEKHO1, PPWD1, PRKAR1A, PRMT2, PTAR1, PYGB, RAI1, RBBP4, RBM26, RCC2, RCOR3, RETREG1, RFX7, RGS10, RIC1, RNF24, RTL10, SEMA4C, SFMBT2, SIPA1L1, SLC35E1, SLC8B1, SMC4, SMPD1, STMN1, TACC3, TBL1X, TCP11L2, TFDP2, TRIM8, TXK, USP11, USP24, USP8, VIPR1, VPS39, ZBED1, ZFP90, ZMYM4, ZNF160, ZNF496, ZNF740

Column: srep38411-s2.xls-cluster4-gene_ID
Caption: Supplementary Table S1
Genes (78): ADAM23, ANGEL1, ANKRD26, ARHGAP32, ARID3A, BASP1, BMP2K, C2CD5, CASP3, CCDC88A, CCNG2, CD38, CDCA7, CDCA7L, CHI3L2, CHKA, CIAPIN1, COX18, E2F3, EGLN2, ENC1, EPB41L3, FBXL4, FOXRED1, GAL3ST4, GOLGA5, GPR160, GRAMD4, GRK3, HPGD, HVCN1, KIAA1958, LMO4, LMO7, LRCH1, MMP19, MRGBP, MTA3, NAB2, OSGEP, PAICS, PCSK5, PDCD11, PLAG1, POLR3A, PRUNE1, PXYLP1, RBAK, RNF13, RNF144B, RPRD1A, RSPRY1, SARDH, SCD, SCML1, SERPINF1, SH3BP5L, SLC22A23, SOX12, SOX4, ST3GAL5, SWAP70, SYNM, TIMM13, TMEM223, TMOD2, USP35, VAV3, ZBTB9, ZKSCAN5, ZNF256, ZNF304, ZNF550, ZNF551, ZNF552, ZNF671, ZNF710, ZSCAN18

Column: srep38411-s2.xls-cluster4-Associated_Gene_Name
Caption: Supplementary Table S1
Genes (82): ADAM23, ANGEL1, ANKRD26, ARHGAP32, ARID3A, BASP1, BMP2K, C2CD5, CASP3, CCDC88A, CCNG2, CD38, CDCA7, CDCA7L, CHI3L2, CHKA, CIAPIN1, COX18, E2F3, EGLN2, ENC1, EPB41L3, FBXL4, FOXRED1, GAL3ST4, GOLGA5, GPR160, GRAMD4, GRK3, HPGD, HVCN1, KIAA1958, LMO4, LMO7, LRCH1, MMP19, MRGBP, MTA3, NAB2, NBPF12, OSGEP, PAICS, PCSK5, PDCD11, PLAG1, POLG2, POLR3A, PRUNE1, PXYLP1, RBAK, RNF13, RNF144B, RPRD1A, RSPRY1, SARDH, SCD, SCML1, SERPINF1, SH3BP5L, SLC22A23, SOX12, SOX4, ST3GAL5, SURF6, SWAP70, SYNM, TIMM13, TMEM223, TMOD2, USP35, VAV3, ZBTB9, ZKSCAN5, ZNF256, ZNF304, ZNF550, ZNF551, ZNF552, ZNF671, ZNF710, ZNF8, ZSCAN18

Column: srep38411-s2.xls-cluster5-gene_ID
Caption: Supplementary Table S1
Genes (52): ABLIM1, ADD3, AHNAK, AP2B1, ATP8B2, CCAR2, CD3E, CD48, CD5, CD99, CLSTN1, CRIP1, CTDSP2, EEIG1, EIF5, ENTPD4, GATA3, GSTK1, GYPC, HNRNPU, HSP90AB1, IDS, IL32, ITGB1, KLF6, LCP1, LEPROTL1, LIMK2, NECAP2, PAK2, PHC3, PSD4, PSME1, RHOH, RPS24, RPS7, SARAF, SATB1, SBDS, SELPLG, SEMA4D, SMAP2, SRSF7, SSH2, ST3GAL1, TSPAN14, TSPYL1, UBR4, WIPF1, YPEL5, YWHAQ, ZNF394

Column: srep38411-s2.xls-cluster5-Associated_Gene_Name
Caption: Supplementary Table S1
Genes (56): ABLIM1, ADD3, AHNAK, AP2B1, ATP8B2, CCAR2, CCL5, CD3E, CD48, CD5, CD99, CLSTN1, CRIP1, CTDSP2, EEIG1, EIF5, ENTPD4, GATA3, GSTK1, GTF2I, GYPC, HNRNPU, HSP90AB1, IDS, IL32, ITGB1, KLF6, LCP1, LEPROTL1, LIMK2, NECAP2, PAK2, PHC3, PRRC2B, PSD4, PSME1, RASSF5, RHOH, RPS24, RPS7, SARAF, SATB1, SBDS, SELPLG, SEMA4D, SMAP2, SRSF7, SSH2, ST3GAL1, TSPAN14, TSPYL1, UBR4, WIPF1, YPEL5, YWHAQ, ZNF394

Column: srep38411-s2.xls-cluster6-gene_ID
Caption: Supplementary Table S1
Genes (80): ABHD14A, ACACB, ACSL5, ACVR1, ADCY9, AEBP2, ALDOC, ATP1A3, BMPR1A, CC2D1A, CCDC180, CCDC85C, CCR6, CDCA4, CISH, CTLA4, CYB561, CYP51A1, DIABLO, DMPK, DMWD, DNAJC1, DTD1, DYNLT3, ELAPOR1, FAM153A, GFI1, HERC5, HERC6, HNRNPLL, HPCAL4, ING5, LLGL2, LSR, LYAR, MAP3K5, MGST3, MICAL3, MLKL, NAV1, NSG1, NT5DC1, OAS1, OSTF1, PCBP4, PDZD4, PHLPP2, PLCH2, PLEKHB1, PNPLA8, PRPSAP1, PRR5, QTMAN, RNF43, RRS1, SARM1, SH2D2A, SLAMF7, SLC35D2, SLC46A1, SLC66A3, SOCS5, SPRYD3, SYT11, TBKBP1, TEN1, TGFBR3, THAP1, TIGIT, TMEM116, TMEM185B, TP53I13, TSLIG1, TTYH2, TUBA1C, TUBE1, WNT7A, YEATS4, ZBP1, ZFYVE28

Column: srep38411-s2.xls-cluster6-Associated_Gene_Name
Caption: Supplementary Table S1
Genes (83): ABHD14A, ACACB, ACSL5, ACVR1, ADCY9, AEBP2, ALDOC, ATP1A3, BMPR1A, C6orf136, CC2D1A, CCDC180, CCDC85C, CCR6, CDCA4, CISH, CTLA4, CYB561, CYP51A1, DIABLO, DMPK, DMWD, DNAJC1, DTD1, DYNLT3, ELAPOR1, FAM153A, GFI1, HERC5, HERC6, HNRNPLL, HPCAL4, ING5, LLGL2, LSR, LYAR, MAP3K5, MGST3, MICAL3, MLKL, NAV1, NSG1, NT5DC1, OAS1, OSTF1, PCBP4, PDZD4, PHLPP2, PLCH2, PLEKHB1, PNPLA8, PRPSAP1, PRR5, QTMAN, RNF43, RRS1, SARM1, SH2D2A, SLAMF7, SLC35D2, SLC46A1, SLC52A2, SLC66A3, SOCS5, SPRYD3, SYT11, TBKBP1, TEN1, TGFBR3, THAP1, TIGIT, TMEM116, TMEM185B, TP53I13, TSLIG1, TTC12, TTYH2, TUBA1C, TUBE1, WNT7A, YEATS4, ZBP1, ZFYVE28

Column: srep38411-s2.xls-cluster7-gene_ID
Caption: Supplementary Table S1
Genes (37): ADRB2, ANXA4, B9D2, BMERB1, CCR5, CDC7, CEP128, CNTNAP1, F8, FBXO2, FCGR3B, HHAT, IGFBP4, IL12RB2, IL15RA, ISM1, ITPRIPL1, KCTD15, KLF8, MAP1A, MCOLN2, MME, MT1F, NUGGC, PHLDB2, PI16, RBM11, SEPTIN8, SGCB, TCP11L1, TMEM45B, TMEM62, TMTC2, TUBG2, USP31, ZFYVE9, ZNF483

Column: srep38411-s2.xls-cluster7-Associated_Gene_Name
Caption: Supplementary Table S1
Genes (41): ADRB2, ANXA4, B9D2, BMERB1, CCR5, CDC7, CEP128, CNTNAP1, F8, FBXO2, FCGR3B, GABBR1, HCN3, HHAT, HLA-DOA, IGFBP4, IL12RB2, IL15RA, ISM1, ITPRIPL1, KCTD15, KLF8, MAP1A, MCOLN2, MICOS10-NBL1, MME, MT1F, NUGGC, PHF1, PHLDB2, PI16, RBM11, SGCB, TCP11L1, TMEM45B, TMEM62, TMTC2, TUBG2, USP31, ZFYVE9, ZNF483

Column: srep38411-s2.xls-cluster8-gene_ID
Caption: Supplementary Table S1
Genes (74): ABCA2, ADAM19, ANXA2, APOBEC3G, ARID5B, ATF7IP, ATP2B4, ATXN1, BCAS2, BICDL1, C12orf57, CBX7, CD84, CEP164, CNTRL, CPT1A, CRIP2, CSRP1, CST7, CTSW, DUSP5, ELMO1, ERN1, FAS, FCHSD1, FOXP3, GBP5, GDPD5, GET3, GLIPR1, GLIPR2, HAUS3, IFFO2, IL12RB1, IL2RB, INPP4B, KAT2B, KLF9, MAF, MAP4, NCOA1, NDRG3, NFYA, NIBAN1, NKG7, NPC1, OGDH, OSER1, PATJ, PCED1B, PCNX2, PDE12, PHTF2, PMAIP1, PPP3CB, PRF1, PYHIN1, REX1BD, RNF19A, SDF4, SEL1L3, SPTY2D1, ST6GALNAC2, SYS1, TOE1, TP53INP2, TSPAN18, TTC39C, TXLNG, UFC1, WIPF2, XAF1, ZC3H12D, ZNF831

Column: srep38411-s2.xls-cluster8-Associated_Gene_Name
Caption: Supplementary Table S1
Genes (77): AATF, ABCA2, ADAM19, ANXA2, APOBEC3G, ARID5B, ATF7IP, ATP2B4, ATXN1, BCAS2, BICDL1, C12orf57, CBX7, CD84, CEP164, CNTRL, CPT1A, CRIP2, CSRP1, CST7, CTSW, CWC25, DUSP5, ELMO1, ERN1, FAS, FCHSD1, FOXP3, GBP5, GDPD5, GET3, GLIPR1, GLIPR2, HAUS3, IFFO2, IL12RB1, IL2RB, INPP4B, KAT2B, KLF9, KPNA2, MAF, MAP4, NCOA1, NDRG3, NFYA, NIBAN1, NKG7, NPC1, OGDH, OSER1, PATJ, PCED1B, PCNX2, PDE12, PHTF2, PMAIP1, PPP3CB, PRF1, PYHIN1, REX1BD, RNF19A, SDF4, SEL1L3, SPTY2D1, ST6GALNAC2, SYS1, TOE1, TP53INP2, TSPAN18, TTC39C, TXLNG, UFC1, WIPF2, XAF1, ZC3H12D, ZNF831

Column: srep38411-s2.xls-cluster9-gene_ID; srep38411-s2.xls-cluster9-Associated_Gene_Name
Caption: Supplementary Table S1
Genes (24): ABCA3, ACE, AFDN, CSF1, CXCR3, FCRL3, GZMK, HOPX, LAG3, LTK, MT1E, MT1X, MTCL3, NEO1, NR3C2, PRDM8, PTTG1, RAB11FIP5, S1PR5, ST8SIA1, TBX21, TNFRSF18, TNFRSF4, TSHZ2

Column: srep38411-s2.xls-cluster10-gene_ID
Caption: Supplementary Table S1
Genes (29): APOBEC3H, B3GAT1, BEX5, CAMK2N1, CCR8, CDKN2A, COL5A3, DNAH3, DTHD1, GPR25, GREM2, HLF, LGR6, MAP3K21, MEIS3, MID2, MPP2, NTN4, NUAK1, PCSK1N, PDGFD, PPP2R2B, RGS9, SEPTIN4, SNX24, SORCS3, ZBTB32, ZNF365, ZNF683

Column: srep38411-s2.xls-cluster10-Associated_Gene_Name
Caption: Supplementary Table S1
Genes (30): APOBEC3H, B3GAT1, BEX5, CAMK2N1, CCR8, CDKN2A, COL5A3, DNAH3, DTHD1, GPR25, GREM2, HLF, IDS, LGR6, MAP3K21, MEIS3, MID2, MPP2, NEFL, NTN4, NUAK1, PCSK1N, PDGFD, PPP2R2B, RGS9, SNX24, SORCS3, ZBTB32, ZNF365, ZNF683

Column: srep38411-s6.xls-CD4_S0_VS_S40_DMR-ensemblGene
Caption: Supplementary Table S5
Genes (459): ABLIM1, ACSL1, ACVR1B, AEBP2, AGBL3, AGFG2, AGPAT5, AKNA, AKR1C1, ALDH1L1, ALS2, ANKH, ANKRD12, ANKRD31, ANOS1, ANP32A, ANXA2, APBA2, APBB1IP, ARHGAP18, ARHGAP21, ARHGEF26, ARHGEF3, ARHGEF37, ARHGEF7, ARID1B, ARSB, ATP2A3, ATP2B1, ATP5MC2, AUTS2, AXIN2, B4GALNT1, BACH2, BARHL1, BCAT1, BCL11B, BCL2, BCOR, BET1L, BICDL1, BLK, BMERB1, BMPR1A, BMPR1B, BRD10, BRSK2, BTBD9, C12orf42, C1QL4, C2orf80, CALR, CAMK1D, CAMKMT, CAMTA1, CASP10, CCDC144A, CCDC88C, CCND3, CCNY, CCR9, CDH22, CDK9, CDKAL1, CDKN2A, CDKN2B, CELF2, CERS6, CFAP77, CHD7, CHMP4B, CMTM6, COA1, COL4A5, CPQ, CPVL, CREBBP, CREM, CRTAM, CSGALNACT1, CSNK1A1, CUL1, CXXC5, CYTIP, DAD1, DCAF8, DEPTOR, DGKH, DIS3L2, DIXDC1, DKK2, DLAT, DLG2, DMD, DMRTA2, DNAAF9, DNAH11, DNAH6, DNAI3, DNAJC25, DNM3, DTL, DUSP10, DYNC1I1, DYRK1A, EDIL3, EDN2, EEIG1, EEIG2, EFR3A, EIF3E, EIF4E1B, ENAH, EOMES, EPB41L3, EPC1, EPS15, ERAP2, ERG, ERI3, ESX1, ETS1, EVL, EXT1, FAM184B, FARS2, FBN1, FBXL4, FGF20, FGF23, FGGY, FHIT, FIP1L1, FKBP5, FMN1, FNDC3A, FOXD4, FOXD4L1, FOXK1, FOXO1, FOXP1, FOXP2, GAB3, GABRR1, GALNTL6, GDF11, GJA3, GLB1L3, GLG1, GLT1D1, GOLGA4, GPD2, GPR158, GRAP2, GSTA4, GSTO1, GSTO2, GULP1, H1-0, HAPLN1, HAPSTR1, HECW1, HERC5, HIPK2, HIVEP2, HJV, HOXB6, HS2ST1, IFNAR1, IFT88, IGF2BP3, IKZF1, IL17RA, IL1RAPL1, IL1RAPL2, IL1RN, IMMP2L, IPO11, IQSEC1, ITPKB, JAK1, JARID2, KALRN, KANSL1, KAT6A, KAT6B, KCNA2, KCTD12, KDM4C, KIF12, KLF13, KLF7, KLF9, KLHL32, KLLN, KRCC1, KRIT1, KRT72, LDB2, LDLRAD4, LEF1, LHFPL3, LHX6, LIMCH1, LINGO3, LIPA, LPAR1, LPP, LRAT, LRMDA, LRRC7, LTK, MAD1L1, MAGEB18, MAML2, MAP2K1, MAP3K1, MAP3K7, MAPKAPK2, MARCHF6, MBNL1, MBTPS1, MCIDAS, MDGA1, MGAT5, MICAL2, MLLT3, MRPL11, MSRA, MTCL1, MTCL3, MTHFD2L, MTMR12, MTMR6, MXRA5, MYB, NALF2, NBAS, NCAM2, NCOA1, NCOA2, NDNF, NDP, NETO2, NEUROD1, NFIA, NFIX, NINJ2, NKX2-3, NME7, NPAS2, NPAS3, NPSR1, NR3C1, NR4A2, NSUN6, NUCB2, OPN3, PACS1, PACSIN2, PAG1, PALS2, PAX5, PAX6, PAX7, PCDH7, PCDHA1, PCDHB7, PCDHGA1, PCDHGA8, PCSK5, PDE4B, PDE4D, PELI2, PHLDA1, PIBF1, PIGA, PIGO, PIK3C2B, PLCL2, PLEKHA1, PLEKHA7, PLEKHG1, PLEKHO1, POM121L2, PPEF1, PPIE, PPM1L, PPP1R14C, PPP1R1A, PPP1R36, PPP6R3, PRDM1, PRKAR1A, PRKCB, PRKCE, PRKD3, PROK2, PRUNE2, PSD3, PSMB5, PTCH1, PTGFRN, PTGR3, PTH2, PTK2B, PTPRT, PUDP, PUM2, PURA, RAB31, RAD51B, RAD54B, RALGPS1, RALYL, RASAL2, RASEF, RASGRP1, RBM20, RBM33, RBM47, RDX, REPS2, RGMA, RGS10, RHBDF2, RIC1, RIN3, RIPOR2, RNF19A, ROBO1, RORA, RPTOR, RREB1, SAMD3, SAMD4A, SATB1, SDCCAG8, SEL1L3, SEMA4D, SEPTIN14, SEPTIN5, SEPTIN9, SERTAD2, SFMBT2, SFRP2, SGIP1, SGK1, SH3KBP1, SKIDA1, SLC10A4, SLC14A2, SLC22A23, SLC24A1, SLC24A3, SLC25A12, SLC35G1, SLC6A20, SLC8B1, SLFNL1, SLITRK1, SMAD3, SMAD7, SNRK, SOS2, SOX1, SOX5, SP8, SPAG16, SPATS2, SPEF2, SPIDR, SRGN, SSBP3, ST3GAL3, ST7, STAMBP, STAT3, STAT5A, STK17B, STOM, SUFU, SV2B, SYNE1, SYNE2, SYNJ1, TAF1D, TAPT1, TBC1D10A, TBC1D30, TBC1D5, TBPL1, TBR1, TBX1, TBXT, TDRD12, TET1, TEX26, TFF3, TGFA, TGFBI, TGFBR1, TGFBR2, THEM4, THEM6, THEMIS, TLNRD1, TMEFF2, TMEM178A, TNFRSF1A, TNIK, TNIP1, TOX, TRA2A, TRABD2A, TREML2, TRIM9, TRIP12, TRPM3, TSPAN18, TTC3, TTC7A, TTC9, TXK, UBA3, UBE2E1, UBIAD1, USP44, UST, VANGL1, VAX2, VGLL4, VMA22, VMP1, VPS18, VPS37B, WASHC2C, WIPI2, WNT10A, WNT2B, WWC1, WWOX, XKR4, XKR6, XRCC4, XRN2, XYLT1, ZBTB18, ZBTB24, ZBTB38, ZC3H12D, ZDHHC17, ZIC1, ZNF217, ZNF423, ZNF462, ZNF621, ZNF827, ZNF850

Column: srep38411-s6.xls-CD4_S0_VS_S40_DMR-GeneName
Caption: Supplementary Table S5
Genes (458): ABLIM1, ACSL1, ACVR1B, AEBP2, AGBL3, AGFG2, AGPAT5, AKNA, AKR1C1, ALDH1L1, ALS2, ANKH, ANKRD12, ANKRD31, ANOS1, ANP32A, ANTXRL, ANXA2, APBA2, APBB1IP, ARHGAP18, ARHGAP21, ARHGAP23, ARHGEF26, ARHGEF3, ARHGEF37, ARHGEF7, ARID1B, ARSB, ATP2A3, ATP2B1, ATP5MC2, AUTS2, AXIN2, B4GALNT1, BACH2, BARHL1, BCAT1, BCL11B, BCL2, BCOR, BET1L, BICDL1, BLK, BMERB1, BMPR1A, BMPR1B, BRD10, BRSK2, BTBD9, C12orf42, C1QL4, C2orf80, CALR, CAMK1D, CAMKMT, CAMTA1, CASP10, CCDC144A, CCDC88C, CCND3, CCNY, CCR9, CDH22, CDK9, CDKAL1, CDKN2A, CDKN2B, CELF2, CERS6, CFAP47, CFAP77, CHD7, CHMP4B, CMTM6, COA1, COL4A5, CPQ, CPVL, CREBBP, CREM, CRTAM, CSGALNACT1, CSNK1A1, CUL1, CXXC5, CYTIP, DAD1, DCAF8, DEPTOR, DGKH, DIS3L2, DIXDC1, DKK2, DLAT, DLG2, DMD, DMRTA2, DNAAF9, DNAH11, DNAH6, DNAI3, DNAJC25, DNM3, DTL, DUSP10, DYNC1I1, DYRK1A, EDIL3, EDN2, EEIG1, EEIG2, EFR3A, EIF3E, EIF4E1B, ENAH, EOMES, EPB41L3, EPC1, EPS15, ERAP2, ERG, ERI3, ESX1, ETS1, EVL, EXT1, FAM184B, FARS2, FBN1, FBXL4, FGF20, FGF23, FGGY, FHIT, FIP1L1, FKBP5, FMN1, FNDC3A, FOXD4, FOXD4L1, FOXK1, FOXO1, FOXP1, FOXP2, GAB3, GABRR1, GALNTL6, GDF11, GJA3, GLB1L3, GLG1, GLT1D1, GOLGA4, GPD2, GPR158, GRAP2, GSTA4, GSTO1, GSTO2, GULP1, H1-0, HAPLN1, HAPSTR1, HECW1, HERC5, HIPK2, HIVEP2, HJV, HOXB6, HS2ST1, IFNAR1, IFT88, IGF2BP3, IKZF1, IL17RA, IL1RAPL1, IL1RAPL2, IL1RN, IMMP2L, IPO11, IQSEC1, ITPKB, JAK1, JARID2, KALRN, KANSL1, KAT6A, KAT6B, KCNA2, KCTD12, KDM4C, KIF12, KLF13, KLF7, KLF9, KLHL32, KLLN, KRCC1, KRIT1, KRT72, LDB2, LDLRAD4, LEF1, LHFPL3, LHX6, LIMCH1, LINGO3, LIPA, LPAR1, LPP, LRAT, LRMDA, LRRC7, LTK, MAD1L1, MAGEB18, MAML2, MAP2K1, MAP3K1, MAP3K7, MAPKAPK2, MBNL1, MBTPS1, MCIDAS, MDGA1, MGAT5, MICAL2, MLLT3, MRM1, MRPL11, MSRA, MTCL1, MTCL3, MTHFD2L, MTMR12, MTMR6, MXRA5, MYB, NALF2, NBAS, NCAM2, NCOA1, NCOA2, NDNF, NDP, NETO2, NEUROD1, NFIA, NFIX, NINJ2, NKX2-3, NME7, NPAS2, NPAS3, NPSR1, NR3C1, NR4A2, NSUN6, NUCB2, OPN3, PACS1, PACSIN2, PAG1, PAX5, PAX6, PAX7, PCDH7, PCDHA1, PCDHB7, PCDHGA1, PCDHGA8, PCSK5, PDE4B, PDE4D, PELI2, PHLDA1, PIBF1, PIGA, PIGO, PIK3C2B, PLCL2, PLEKHA1, PLEKHA7, PLEKHG1, PLEKHO1, POM121L2, PPEF1, PPIE, PPM1L, PPP1R14C, PPP1R1A, PPP1R36, PPP6R3, PRDM1, PRKAR1A, PRKCB, PRKCE, PRKD3, PROK2, PRUNE2, PSD3, PSMB5, PTCH1, PTGFRN, PTGR3, PTH2, PTK2B, PTPRT, PUDP, PUM2, PURA, RAB31, RAD51B, RAD54B, RALGPS1, RALYL, RASAL2, RASEF, RASGRP1, RBM20, RBM33, RBM47, RDX, REPS2, RGMA, RGS10, RHBDF2, RIC1, RIN3, RIPOR2, RNF19A, ROBO1, RORA, RPTOR, RREB1, SAMD3, SAMD4A, SATB1, SDCCAG8, SEL1L3, SEMA4D, SERTAD2, SFMBT2, SFRP2, SGIP1, SGK1, SH3KBP1, SKIDA1, SLC10A4, SLC14A2, SLC22A23, SLC24A1, SLC24A3, SLC25A12, SLC35G1, SLC6A20, SLC8B1, SLFNL1, SLITRK1, SMAD3, SMAD7, SNRK, SOS2, SOX1, SOX5, SP8, SPAG16, SPATS2, SPEF2, SPIDR, SRGN, SSBP3, ST3GAL3, ST7, STAMBP, STAT3, STAT5A, STK17B, STOM, SUFU, SV2B, SYNE1, SYNE2, SYNJ1, TAF1D, TAPT1, TBC1D10A, TBC1D30, TBC1D5, TBPL1, TBR1, TBX1, TBXT, TDRD12, TET1, TEX26, TFF3, TGFA, TGFBI, TGFBR1, TGFBR2, THEM4, THEM6, THEMIS, TLNRD1, TMEFF2, TMEM178A, TNFRSF1A, TNIK, TNIP1, TOX, TRA2A, TRABD2A, TREML2, TRIM9, TRIP12, TRPM3, TSPAN18, TTC3, TTC7A, TTC9, TXK, UBA3, UBE2E1, UBIAD1, USP44, UST, VANGL1, VAX2, VGLL4, VMA22, VMP1, VPS18, VPS37B, WASHC2C, WIPI2, WNT10A, WNT2B, WWC1, WWOX, XKR4, XKR6, XRCC4, XRN2, XYLT1, ZBTB18, ZBTB24, ZBTB38, ZC3H12D, ZDHHC17, ZIC1, ZNF217, ZNF423, ZNF462, ZNF621, ZNF827, ZNF850
